Paper: PMC10541142
Source: Rummagene, which extracts columns of genes from supplementary tables. Genes are given as human symbols even where the study used another organism, and not in the table's order.

Column: media-5.xlsx-f-CD8-PDL1_gene_signature
Caption: tumor-to-CD8+ T cell interactions in each cancer type, which we term the CD8-PDL1 signatures (**Sup. Table 3**)  Sup. Table 3 CD8-PDL1 signature genes in all eight cancer types
Genes (6): BCL2 CDK4 CXCR3 NKG7 CXCL16 MARCO

Column: media-5.xlsx-f-Unnamed_2
Caption: tumor-to-CD8+ T cell interactions in each cancer type, which we term the CD8-PDL1 signatures (**Sup. Table 3**)  Sup. Table 3 CD8-PDL1 signature genes in all eight cancer types
Genes (8): HIF1A PDPN TSC2 MARCO BCL2 STAT5A SMARCA4 CXCL16

Column: media-5.xlsx-f-Unnamed_3
Caption: tumor-to-CD8+ T cell interactions in each cancer type, which we term the CD8-PDL1 signatures (**Sup. Table 3**)  Sup. Table 3 CD8-PDL1 signature genes in all eight cancer types
Genes (7): SMARCA4 CA7 MARCO BCL2 TSC2 NKG7 MPO

Column: media-5.xlsx-f-Unnamed_4
Caption: tumor-to-CD8+ T cell interactions in each cancer type, which we term the CD8-PDL1 signatures (**Sup. Table 3**)  Sup. Table 3 CD8-PDL1 signature genes in all eight cancer types
Genes (8): MPO CTLA4 CXCL10 SMARCA4 PDPN NOTCH1 NKG7 STAT5A

Column: media-5.xlsx-f-Unnamed_5
Caption: tumor-to-CD8+ T cell interactions in each cancer type, which we term the CD8-PDL1 signatures (**Sup. Table 3**)  Sup. Table 3 CD8-PDL1 signature genes in all eight cancer types
Genes (8): PDPN TIGIT CTLA4 STAT5A ITK CCL3 SOD2 CD274

Column: media-5.xlsx-f-Unnamed_6
Caption: tumor-to-CD8+ T cell interactions in each cancer type, which we term the CD8-PDL1 signatures (**Sup. Table 3**)  Sup. Table 3 CD8-PDL1 signature genes in all eight cancer types
Genes (8): TIGIT THBD PDPN CA7 ESCO2 NOTCH1 TAP1 STAT5A

Column: media-5.xlsx-f-Unnamed_7
Caption: tumor-to-CD8+ T cell interactions in each cancer type, which we term the CD8-PDL1 signatures (**Sup. Table 3**)  Sup. Table 3 CD8-PDL1 signature genes in all eight cancer types
Genes (6): ICAM3 ESCO2 CD274 PTPRC NOTCH1 THBD

Column: media-5.xlsx-f-Unnamed_8
Caption: tumor-to-CD8+ T cell interactions in each cancer type, which we term the CD8-PDL1 signatures (**Sup. Table 3**)  Sup. Table 3 CD8-PDL1 signature genes in all eight cancer types
Genes (6): ICAM3 JAK1 MPO CCNE1 TAP1 CCL3

Column: media-5.xlsx-f-Unnamed_9
Caption: tumor-to-CD8+ T cell interactions in each cancer type, which we term the CD8-PDL1 signatures (**Sup. Table 3**)  Sup. Table 3 CD8-PDL1 signature genes in all eight cancer types
Genes (6): BST2 CXCR3 HIF1A MPO JAK1 NFKBIA

Column: media-5.xlsx-f-Unnamed_10
Caption: tumor-to-CD8+ T cell interactions in each cancer type, which we term the CD8-PDL1 signatures (**Sup. Table 3**)  Sup. Table 3 CD8-PDL1 signature genes in all eight cancer types
Genes (7): ESCO2 CTLA4 SRC CXCL10 STAT6 NFKBIA BST2

Column: media-5.xlsx-f-Unnamed_11
Caption: tumor-to-CD8+ T cell interactions in each cancer type, which we term the CD8-PDL1 signatures (**Sup. Table 3**)  Sup. Table 3 CD8-PDL1 signature genes in all eight cancer types
Genes (6): ITK STAT6 CTLA4 CXCL10 PTPRC CDK4

Column: media-5.xlsx-f-Unnamed_12
Caption: tumor-to-CD8+ T cell interactions in each cancer type, which we term the CD8-PDL1 signatures (**Sup. Table 3**)  Sup. Table 3 CD8-PDL1 signature genes in all eight cancer types
Genes (7): XBP1 SOCS3 CXCL10 SRC CCNE1 STAT1 TIGIT

Column: media-5.xlsx-f-Unnamed_13
Caption: tumor-to-CD8+ T cell interactions in each cancer type, which we term the CD8-PDL1 signatures (**Sup. Table 3**)  Sup. Table 3 CD8-PDL1 signature genes in all eight cancer types
Genes (7): RELA FCGR3A TGFB1 ITK ICAM3 SOD2 CD83

Column: media-5.xlsx-f-Unnamed_14
Caption: tumor-to-CD8+ T cell interactions in each cancer type, which we term the CD8-PDL1 signatures (**Sup. Table 3**)  Sup. Table 3 CD8-PDL1 signature genes in all eight cancer types
Genes (7): TGFB1 JUNB GZMK PTPRC ESCO2 NFKB2 CXCL10

Column: media-5.xlsx-f-Unnamed_15
Caption: tumor-to-CD8+ T cell interactions in each cancer type, which we term the CD8-PDL1 signatures (**Sup. Table 3**)  Sup. Table 3 CD8-PDL1 signature genes in all eight cancer types
Genes (6): NFKB2 VEGFA CDK4 CSF2 TGFB1 HIF1A

Column: media-5.xlsx-f-Unnamed_16
Caption: tumor-to-CD8+ T cell interactions in each cancer type, which we term the CD8-PDL1 signatures (**Sup. Table 3**)  Sup. Table 3 CD8-PDL1 signature genes in all eight cancer types
Genes (7): JAK1 FCGR3A JUNB CD83 COL1A1 STAT1 SOCS3

Column: media-5.xlsx-f-Unnamed_17
Caption: tumor-to-CD8+ T cell interactions in each cancer type, which we term the CD8-PDL1 signatures (**Sup. Table 3**)  Sup. Table 3 CD8-PDL1 signature genes in all eight cancer types
Genes (6): SRC GZMK XBP1 STAT6 VEGFB TIGIT
